Paper: PMC3726759
Source: Rummagene, which extracts columns of genes from supplementary tables. Genes are given as human symbols even where the study used another organism, and not in the table's order.

Column: pone.0069660.s011.xlsx-Sheet1-Gene_Symbol
Caption: leading edge subset. These genes, including HIF1-α, VEGF receptors Flt1 and KDR, and VEGFC (**Table S3**)  Gene symbol, gene name, and literature citation for association with HIF1-α for the top 43 genes found in the leading edge subset of both VUMC and MCC datasets after GSEA analysis. (XLSX)  Click here for additional data file
Genes (41): CDH13, PTEN, PTPRM, ANGPT2, NRP1, ELK3, COL4A2, ROBO1, MYH9, THY1, SPHK1, PLXND1, ANGPTL3, KLK3, TEK, ENPEP, ENG, HDAC5, HIF1A, SERPINE1, TGFB2, CCN2, RHOB, TIE1, PLAU, DDAH1, THBS1, SERPINF1, PLXDC1, CCN1, COL18A1, COL4A3, EDNRA, MMP14, SOX18, SLIT2, JAG1, COL15A1, ANGPT1, ANPEP, VEGFC

Column: pone.0069660.s009.xls-stimulated-Gene_Symbol
Caption: to 136 human genes that were significantly altered after celecoxib treatment (Raw P value<0.01, **Table S1**)  Affymetrix Probe ID, Entrez gene ID, p-value, gene symbol and gene name for the 159 expression elements identified as differentially expressed between pre-treated rectal tumor biopsies and celecoxib treated rectal biopsies.(XLS)  Click here for additional data file
Genes (52): BTBD8, ROCK2, GGT7, MYLIP, PPARGC1A, RHOU, ZSWIM5, STK17B, INO80D, FRZB, ZNF549, CDC42SE2, ZNF791, ADAM28, ABCC6, TSHZ1, SPMIP4, ZNF16, OSBPL2, BTBD9, SLC26A11, PELI2, CST3, CAMTA1, CHMP4B, ZFP36L2, PEX12, ITCH, SOD3, CHN2, ZRANB1, ZNF34, PIK3IP1, PGPEP1, PDK4, BTG2, YPEL1, MYRIP, MAP2K5, PRUNE2, BCL11A, JUN, ZDHHC17, DOCK1, FBXL3, ENPP1, ZNF765, DTWD1, ERCC1, PCBP2, TRAK1, SLC40A1

Column: pone.0069660.s009.xls-inhibited-Gene_Symbol
Genes (71): ESCO2, GPX8, TMED4, NADSYN1, GLRX5, TRMT6, C1QTNF6, APBB2, RDH11, RTKN2, ENO1, CDR2L, SIGMAR1, OSTC, PANK2, FKBP1A, TIMM8B, NSFL1C, TRAPPC4, MED27, CXCL6, ABHD5, FYRD1, PSMF1, HNRNPA1, SLC4A11, KIF26B, MRPS26, UNC5B, CHN1, FJX1, GJB2, NUP188, TMEM39A, DCLRE1C, CEP41, SENP5, ANAPC7, FBXO31, PGP, PPME1, CTTN, FKBP10, HYOU1, VPS16, ZNF469, NOP56, ANTKMT, HSPA4L, ABCF2, POSTN, WNT5A, TMEM167A, PDCD6, COL24A1, DDRGK1, CSNK2A1, ACIN1, ZNF202, PTPRA, ULBP2, SOCS7, C16orf46, CDK16, ZDHHC21, STK35, MXRA5, COL5A1, DEPDC1, ATP5MJ, SPA17
